Paper: PMC5192883
Gene lists read by software from the paper's tables and supplementary files (Rummagene). Names were converted to human gene symbols, whatever the organism studied; row order is not kept.

Column: JCMM-21-177.nxml--Target_gene
Caption: miRNAs have been reported to function as tumour suppressors or oncogenes in ICC (Table **2**)  Functional characterization of the deregulated miRNAs in intrahepatic cholangiocarcinoma (ICC)RASA1PTPN14, PTENMcl‐1, Bcl‐2TwistNCAM1SMYD3GRB2slugPSMD10
Genes (5): SMYD3 PSMD10 RASA1 GRB2 NCAM1
